Gene lists read by software from the paper's tables and supplementary files (Rummagene). Names were converted to human gene symbols, whatever the organism studied; row order is not kept.

Genes (14): CDK1 CDK17 CDK2 CSF1R CSK CSNK2A2 DYRK1B FYN MAPK14 PRKACB PRKCA PRKCE PRKG1 UHMK1
Column: mmc5.pdf-7-GSK3β

Paper: PMC11179260
